Source: Rummagene, which extracts columns of genes from supplementary tables. Genes are given as human symbols even where the study used another organism, and not in the table's order.

Genes (9): ALAD, ALAS1, ALAS2, CPOX, FECH, HMBS, PPOX, UROD, UROS
Column: fphys-13-886194.nxml--Gene
Caption: were set up with a gradient system of mRNA concentration, temperature and PCR cycles. **Table 3**  dPCR conditions for all genesGUSbALAS1UROSURODALAD

Genes (5): ALAS2, CPOX, FECH, HMBS, PPOX
Column: fphys-13-886194.nxml--FAM
Caption: were set up with a gradient system of mRNA concentration, temperature and PCR cycles. **Table 3**  dPCR conditions for all genesGUSbALAS1UROSURODALAD

Paper: PMC9340544
